Paper: PMC11187773
Source: Rummagene, which extracts columns of genes from supplementary tables. Genes are given as human symbols even where the study used another organism, and not in the table's order.

Column: kyae008.nxml-Table_1-GENE_ID
Genes (9): BCAT1, COL6A3, CXCL13, DTX1, IGFBP4, IGLL5, JCHAIN, TIMP1, TNFRSF8

Column: kyae008.nxml-Table_2-GENE_ID
Genes (10): BCAT1, COL5A3, COL6A3, CXCL13, DTX1, IGFBP4, IGLL5, JCHAIN, TIMP1, TNFRSF8

Column: kyae008.nxml-Table_3-GENE_ID
Genes (7): CEACAM1, CSF2, DUSP6, IFNG, LTA, OSM, SOCS2
